Paper: PMC10615768
Source: Rummagene, which extracts columns of genes from supplementary tables. Genes are given as human symbols even where the study used another organism, and not in the table's order.

Column: 41380_2023_2111_MOESM8_ESM.xlsx-suppl_tab_s3-gene_symbol
Caption: post-mortem brain and 55 differentially expressed genes in P rat brain studies (Supplementary Table **S4**)  Supplementary Table S4
Genes (190): CXXC4 CXXC1 STEAP3 CABYR PLIN3 DUSP23 RCN2 EXOC6 RRP36 IFI44L LIAT1 PTGES3L EXOC2 INTS1 DDX42 OXTR ANXA3 KMO IFT122 BBS5 TRAPPC11 SAMD9 ZNF586 FMNL3 HELZ2 RCAN1 PSRC1 NPNT BTN2A2 CAVIN3 MIS12 CNOT4 GATAD2A GSTM3 NXF1 ZNF718 VASH2 GBP1 ARSK ZBED8 NFKB2 B3GLCT EXT2 SPR ZNF281 KCTD21 NSUN4 KCTD11 ECHDC3 NT5C3A ARID5B CLPP ZNF169 MICU1 CSRP2 CDCA7L ZMYND8 D2HGDH FRA10AC1 USP21 PPDPF GJC1 NIT2 NFE2L3 VILL DHRS4L2 CHORDC1 CDHR1 C18orf54 JMJD6 TRIT1 ELL IFI6 COMMD3-BMI1 LMAN2L IFIT3 LIN52 P4HA2 KBTBD7 HMOX1 IL6R CYB5R3 SGCB S100A10 FPGT SCIMP HEATR3 IRF7 IFIH1 TFCP2L1 PTGS1 POMC ZSCAN29 BMP4 CASP7 BCO1 TPST2 BIRC3 SAAL1 SPECC1L DDX51 RPL28 QSOX2 IFT54 PTGR1 MED16 GTF2H1 BAG3 POP5 OAS3 ICAM1 ACY3 HILPDA SLC35A1 SND1 HERC6 SS18L1 MGST1 LARS2 RACGAP1 PALD1 SOWAHC STAT2 EDEM3 PRXL2C DEPP1 SFT2D3 GIMAP1 TOP1MT ELOVL7 MCCC1 PCYOX1 HACD1 HERC5 F13A1 TNFAIP2 SERPINA1 ACOT4 XPR1 RAB3IP ZDHHC13 BHLHE22 TRPC1 ISG15 SAMD9L DUSP18 ATPSCKMT RPSA2 NADK2 PLEKHA4 TTF2 C17orf100 SLC39A4 ZNF354A TXNRD2 MED17 LRMDA SNX7 PTBP2 DNAH14 IRF9 IFIT1 DNAJC15 CD302 RNF130 ANKRD28 GTF2F1 ZDHHC2 NUDT17 ICAM2 IFT172 CRYBG3 RSAD2 OAS1 GPR153 ZNF16 RDH10 ASNSD1 SPIRE1 ACTA2 LGALS8 TRIP4 ALDH3A2 TYMP CNOT10 DNAJB1 SMG6 IL18BP CHST3 LY75

Column: 41380_2023_2111_MOESM8_ESM.xlsx-suppl_tab_s3-post-mortem_AUD_brain
Caption: post-mortem brain and 55 differentially expressed genes in P rat brain studies (Supplementary Table **S4**)  Supplementary Table S4
Genes (48): SGCB ATPSCKMT DNAJC15 IRF7 MED16 SPECC1L USP21 GTF2F1 ELOVL7 ACY3 SND1 BAG3 CYB5R3 IFIH1 EXOC6 RCN2 LRMDA CASP7 IFT122 MCCC1 PTBP2 CSRP2 RNF130 EXT2 DEPP1 DNAJB1 SLC35A1 RPL28 CHST3 NSUN4 CHORDC1 SPIRE1 PPDPF TRPC1 OAS1 IFIT1 C18orf54 ZDHHC13 S100A10 RACGAP1 RAB3IP PCYOX1 EXOC2 HMOX1 CNOT10 CLPP XPR1 LGALS8

Column: 41380_2023_2111_MOESM6_ESM.xlsx-Suppl_Table_S1-GENE; 41380_2023_Article_2111.nxml--Exon_function
Caption: variants that are most explanatory to the PSI of the six SE (Supplementary Table **S2**)  Supplementary Table S2
Genes (5): NSUN4 DRC1 SRRM2 TBC1D5 ELOVL7

Column: 41380_2023_2111_MOESM7_ESM.xlsx-Event2_-_NSUN4-Symbol
Caption: for each SE ranged from 5 for LINC00665 to 471 for DRC1 (Supplementary Fig. **S3**)  Supplementary Table S3
Genes (190): TNFAIP6 FOSB SERPING1 PLAUR SERPINA3 CASP6 DEPP1 HOMER1 BBOF1 PMS2 AGTRAP PPIL3 CRHBP PLIN2 DCTN6 AKR1C1 DENND2D UPF1 S100A10 CHI3L1 CCN5 MGST1 IFITM3 MAEL DNAJB1 CDC27 ASNSD1 CENPS-CORT SNX25 CORT ZC3HAV1 NBPF1 RTRAF FAM186A SERPINA1 RSL1D1 BLTP3B THBS4 STEAP3 SFT2D3 OAS3 HSPB1 TMPRSS3 HEATR3 TRIM25 TAC1 BAG3 COMMD3-BMI1 ATF3 ALDH1L1 SMOC1 RRP36 IFT25 PIERCE2 CASP7 PPA2 PTRHD1 EPM2A ATMIN ADAMTSL4 NGFR DNAAF4 RDH10 CYP3A5 MRPL40 UFSP2 TNNI3K SELE C11orf42 AKR1C2 TXNL4B SLC35A1 MDP1 MAPDA TTC38 BBS7 GTF2H1 HSD3B7 HELQ MFN1 ZNF567 HSPA6 TPP2 BBS5 POLR2J3 GTF2H5 ICAM1 TMBIM1 RNLS HDDC2 GPHRA VSIR SANBR COL4A1 TRAPPC11 OSTN KIF19 ZDHHC13 PPP4R4 PPP6R3 RPS20 LSM3 IGFN1 RCN2 SCIMP BDNF PIRT NISCH SNX31 CLXN CTSK ENY2 IL18BP SERPINH1 NRP2 ITIH2 GALNT16 ZNF675 LIMK2 KCTD11 MTIF3 GGACT PPP3CC SPP1 NSUN4 PDCD2 HSPA1B ANKRD28 FLNC TUBGCP5 HILPDA SMG6 HMOX1 SPA17 CHST3 PSMA4 TAP1 TRPC1 TUBB6 CCL3L3 EXOC6 ZNF319 NT5C3A IFI30 CXCL2 RACGAP1 PLEKHA4 SERF1A PTBP2 ZNF354A BTN2A2 OXTR PLIN3 HP FCGBP AMACR FLNA ZWILCH HPR SLC37A3 ATP5F1C GEMIN4 PRKRA CWF19L1 RASA4B ANKRD27 ATR SFXN1 SLC25A26 MCCC1 A4GALT LAMB3 SLC7A5 RAB13 LOC102724250 CXCL8 GABPB1 BCO1 SERPINE1 C1R SPATA7 TMT1B TOP1MT NKX1-2 HELZ2 LOXL2 MRPL39 MAP4K3 TUBA1C ZNF484

Column: 41380_2023_2111_MOESM7_ESM.xlsx-Event3_-_SRRM2-Symbol
Caption: for each SE ranged from 5 for LINC00665 to 471 for DRC1 (Supplementary Fig. **S3**)  Supplementary Table S3
Genes (293): ICAM1 TIGD5 HPR TOP1MT SLC35F2 DRC2 ELP1 DRAXIN NOX5 FAM228B CHORDC1 TUBGCP4 CSRP2 LOC102724250 SOSTDC1 FAM120B BMP4 ZNF670 VRK3 GGTA1 IGFL4 ASAH2 TBC1D2 MCPH1 CXCL8 ZNF782 DHRS1 SERPINA1 RPSA2 TPST2 SLC25A16 RCC1 NDUFAF8 USP28 IFT140 PLOD1 HSF1 ADAMTS2 SOWAHA LY75 BANP TXNL4B ULK4 BTN2A1 CAPS KMO THG1L CXCL5 PTGR1 COL3A1 COG7 ZBED8 DNAH14 USP21 SLC17A6 ATAD3A CTDNEP1 NECAB2 TCEA3 DNAH10 MAPDA DUSP18 AEBP1 BIRC3 BHLHE22 HSPA1A SLC12A1 IRF7 ACY3 SNRNP25 YBX1 EHBP1L1 HBB PCID2 OAS3 RRN3 GALM PARVA SLA COL1A1 HSD3B7 TENT5C CCT3 TIMM8A LARS2 LRRIQ3 TRIP4 FAM204A CFAP206 DHX8 SPR C1QTNF6 TMEM160 RBSN WIF1 CPSF4 HS2ST1 PFAS CLASP1 CXXC1 MED16 TMEM220 GALNT16 PRH1 ST8SIA2 IFI6 AMACR PDIA4 CCBE1 PSRC1 SPECC1L VASH2 RRP36 RGS5 TONSL PAPOLG CEPT1 LRRC37A KCNE3 CARS2 TRIM67 PPDPF EHD1 DPYSL3 PDPK1 RBPMS2 HSD17B1 HYAL3 ACKR1 RNF130 SYCE1 CDK11A ZFAT BTN2A2 RPGRIP1L APBA3 ZNF718 ZEB1 TYMP LMAN2L SND1 CLPP ZNF16 CD24 ZNF521 BLOC1S6 RBM4 FAT4 SCLY IRF1 GBP1 SLC35A1 IFT54 SMG9 ZNF467 ACOT4 GABPB1 CLDN15 NFKB2 SERPINA3 ZNF93 ART3 PLOD3 TNFAIP2 STIP1 GDF10 SAXO2 ENY2 SLC25A26 TMEM43 MICU1 PTOV1 TMEM44 UFSP2 MDP1 TNFSF18 EYA3 PLCH1 ELOB STX17 SLC27A6 ARSK IFITM3 ROPN1B GSTO2 UPF1 NTSR1 TNS3 TACR3 UBE4B MED17 TRPV2 FASTKD4 ALDH3A2 RPL28 HSPB1 ZDHHC2 SMIM8 HDDC2 FTSJ3 SDHAF4 P4HA2 MAPK12 SETMAR NOMO3 LTC4S NXF1 PRXL2C RBM4B IFT122 GPRIN3 NADK2 KBTBD7 TAF3 LYRM7 TARS2 THBS1 APOC1 CTBP2 CD302 PLGLB2 S100A10 MAF1 ARID5B ARL17B FCGBP IFT172 PLPP4 RPS26 AKR7A3 SOX11 CDHR1 DHX34 CLXN ZNF586 DPP9 OGFRL1 MTPAP PDS5A MSH4 TTC19 POLR2J3 LOXHD1 PTGES3L C17orf100 PTGER3 ATPSCKMT AZGP1 SLX4IP ITGA8 MORC2 SCN9A MEX3A SORD ACOT1 SAP30BP JMJD6 TLR4 IFIH1 TTF2 PLEKHA4 QSOX2 PRKDC KLHL1 RBM14 DHRS4L2 WNT16 SURF6 CNOT10 NBPF1 ECHDC3 DDX42 HELB PTGS1 NRP2 FPGT ZMYND8 MCFD2 RAPGEF4 GIMAP1 SLC39A4 KLRG1 H4C2 D2HGDH ORMDL1 RASA4B CTSA SPIRE1 RHPN2 SYN3 MZT2A TPD52L2 IGFN1

Column: 41380_2023_2111_MOESM7_ESM.xlsx-Event4_-_ELOVL7-Symbol
Caption: for each SE ranged from 5 for LINC00665 to 471 for DRC1 (Supplementary Fig. **S3**)  Supplementary Table S3
Genes (174): HELZ2 TELO2 TBC1D24 IFI44L STEAP1B PARVA STAT2 SGCB TMEM14C TNFAIP2 GABPB1 SLC22A15 ZDHHC11 D2HGDH USP44 SURF6 ELL TRIM67 IFIH1 ACKR1 TFCP2L1 ISG15 RPS20 TRPV2 EHBP1L1 MAPDA ABHD8 IFIT3 IFIT1 MCFD2 FPGT CHST1 IFI6 ELOB SLC25A26 RILP PCDHB8 NCAPH2 MASTL CRYBG3 ROPN1B MAPK12 TACR3 HSPA6 DICER1 PTGR1 SPSB2 KANK4 TBC1D2 EXOSC6 MDP1 ASAH2 CEPT1 GPNMB STMN4 MZT2A POLR3H EXOC2 DHRS4 SAMD9 USP47 PRPH2 BTN3A2 ARMC2 ST14 SAMD9L ERO1B RASIP1 LRRIQ3 WDR97 LRRC37A3 LYPD8 LAPTM4B RGPD2 ZSCAN29 IFT122 NUDT17 ST8SIA2 ITGA11 PLA2G7 LRRC37A SYCE1 BHMT2 FMOD ERAP1 HERC5 ZDHHC2 TTC38 RGPD1 SLC12A1 IFIT2 ATAD3A TOP1MT ZNF786 SMIM8 ASPA TCEA3 MCPH1 FAM120B CACHD1 TMEM260 RASA4B NQO1 PWP2 MIS12 SORD IRF9 KLHL9 HERC6 TMSB10 SLC39A4 ZNF93 CD24 SPATC1L NECAB2 TDRD9 TXNRD2 BIRC3 LOC102724250 FOSB ATF5 SNRNP25 SPTLC1 ANO4 CFAP119 ITGA8 DEPDC1B COL28A1 MRNIP ELOVL7 TTC12 TMEM160 RPSA2 SMN1 CDK11A OAS3 CENPP M1AP ERCC8 ZNF90 MANBA IGFBP7 POLR2J3 NDUFAF8 LGALS8 ULK4 DRAXIN CLXN EXO5 SCN11A DUS3L KLF4 DHRS4L2 OAS1 RCAN1 ZNF281 RSAD2 KLRC2 KCNE3 GSTO2 ZNF467 CCBE1 AMACR NIPA1 RAB3IP TRIP4 MTPAP SOWAHA PRH1 C18orf54 PLCH1 MEX3A GTF2F1 THBS1

Column: 41380_2023_2111_MOESM7_ESM.xlsx-Event5_-_DRC1-Symbol
Caption: for each SE ranged from 5 for LINC00665 to 471 for DRC1 (Supplementary Fig. **S3**)  Supplementary Table S3
Genes (360): TCEA3 GATAD2A SRPK1 HAP1 MYH11 ZBTB49 ICAM2 TPST2 MTPAP SLC12A1 ZNF177 TCF4 A2M ATAD3A CLPP CAVIN2 MEX3A NPAS4 ARMC10 RRAD SRR MCFD2 POLR1A TPM2 TAGLN CDK11A ISLR2 EFCC1 CDCA7L INTS1 FMNL3 IFIH1 VIPR2 ATG12 WNT4 DRAXIN POLR1B KCNE3 OAS3 HLA-DMA POLR2J ANKRD45 SS18L1 SMN1 LOC102724250 TONSL AKR7A3 ZNF155 SRGAP2B GIMAP1 FASTKD3 PCDHA11 CNOT4 PLAT ELOB MICOS10 HAUS2 STING1 MAP3K14 RAPGEF4 AMACR YTHDC2 EXO5 HLA-DMB FHL5 DPYSL3 DCDC2 CHTOP TDRD9 RILP KLHDC8A MAPDA ZNF540 HM13 SGSM2 BHLHE22 RANBP17 POP5 NXN TNFSF18 SCN9A VILL ZNF300 LYPD8 DUSP23 CTSV LRRC37A ISG15 HDDC2 HSD17B14 ZNF879 C11orf97 CAVIN3 EHBP1L1 DNAAF1 NTSR1 ACAP2 ANO1 EXT2 BTN2A2 LIN52 CXXC4 DCAF4 FCGRT ANGPTL4 THBS1 TIMM21 DPAGT1 DRC5 COL1A1 QRSL1 MCM6 POMC AP5S1 SERF1A POSTN PHYHD1 PCYOX1 NBPF1 PLN GPNMB NBPF26 TMEM160 RPS20 SLC29A3 MED17 DRC2 GJC1 ALS2CL ANXA3 BHMT2 TMEM14C GSTO2 TOR1B LRRN3 IGFN1 NUP153 SAAL1 HLA-DPA1 ARAP3 RFLNB DDX51 SPTLC1 SLA SEMA3C CLXN RPS26 PEG10 ZDHHC11 POLR2J2 SPOCK1 FAM120B DNAJC15 SELENOI MASTL LIAT1 SYCE1 NIT2 TRIT1 ZNF268 PDIA4 IL6R TOP1MT CLMP ELL GPR153 LYZ NFE2L3 ADAMTSL1 MCCC1 GATD3 PLCXD2 GSTT2B CABYR SOX11 ACKR1 MYO16 ZNF169 LSM11 TRPV2 WDR97 TIMM8A TELO2 DRC1 CGNL1 SV2C ZDHHC2 FGF10 AMFR KCTD21 GIMAP5 SNX7 LGALS8 HTR7 DUS3L HYAL3 NUDT22 FPGT PAX7 PAPOLG CHRFAM7A PDE8B SMIM8 PENK SLC25A26 KLHL1 PARVA CKAP2 MDP1 TEK ARMC2 PRH1 KBTBD7 CFC1 HEXA DHRS4L2 CEBPA NIBAN2 CFAP61 SHE GTF2I GSTM3 QSOX2 DES MRNIP DNAH10 ACTA2 B3GLCT PPIL3 NECAB2 SLC39A4 TUBA1C PTGS1 HTR1D TXNRD2 SCFD1 FMO2 CACHD1 ZNF578 MUSTN1 KLRC2 RIPPLY2 TTC38 HILPDA IFT122 DNAJC2 MYL9 COL8A1 RGL3 ZNF180 LRRC37A3 RPRM SLC17A6 DHRS4 TIMM23B CCDC88B LCLAT1 TRIM67 CCBE1 MCPH1 SOHLH1 ASAH2 CD24 ITIH2 ZNF93 PRPH2 GIMAP4 CYB5R3 CCDC125 FAT4 EXOSC6 TACR3 PLCH1 GUCA1A RASA4B MDH1B DPYSL5 ZNF681 D2HGDH IMMP1L RGPD2 ATAT1 POLR2J3 DENND3 BTN2A1 CCDC110 XPR1 BACH2 ARL17A GPRIN3 HACD1 CWF19L1 PDPK1 SOWAHC ST8SIA2 RGPD1 KANK2 CD320 ATXN2 GJA5 FRA10AC1 EMCN PRR16 SEMA4G EDEM3 SPSB2 CSRP2 SURF6 SHISA2 MRPL53 NPNT ABI3BP NELFB LY75 COL3A1 CENPP ZNF467 DHRS1 MTERF4 ENDOG LOXHD1 SNRNP25 CCDC169 LRMDA IFI6 MS4A6A M1AP FTSJ3 ORMDL1 IGFBP7 CHMP4A SOWAHA STK31 KANSL1 FBN3 TMEM50A MZT2A PWP2 FRAS1 SORD GGT5 CARD19 COL28A1 LRRIQ3 CNOT10 NDUFAF8 SIVA1 ANKRD65 F13A1 MAPK12 GTF2H2C SCN7A YBX1 ITGA8 FBXL16 CCDC144A ULK4 ST14 RMC1 PALD1
